Paper: PMC11541562
Gene lists read by software from the paper's tables and supplementary files (Rummagene). Names were converted to human gene symbols, whatever the organism studied; row order is not kept.

Column: 41408_2024_1172_MOESM2_ESM.xlsx-Sheet1-Unnamed_6
Genes (1805): A4GALT, ABCA6, ABCA8, ABCB10, ABCB9, ABCE1, ABI3, ABO, ACAA2, ACAT1, ACHE, ACKR1, ACRBP, ACSBG1, ACSL1, ACSL6, ACSM3, ACSS1, ACTL6A, ACY1, ACY3, ADA, ADAM23, ADAMTS1, ADD2, ADGRE2, ADGRG1, ADGRG6, ADIRF, ADISSP, ADM, ADRA2A, ADSL, ADTRP, AEBP1, AFF3, AGFG2, AGPAT5, AHCY, AHR, AHSP, AIF1, AIG1, AIM2, AIMP2, AIRE, AK1, AK2, AK6, AKAP12, AKAP19, AKR1C1, AKR1C3, ALAD, ALAS2, ALCAM, ALDH1A1, ALDH1L2, ALDH2, ALOX12, ALOX5AP, ALYREF, AMMECR1, AMPD1, ANGPT1, ANK1, ANK2, ANKLE1, ANKRD22, ANKRD28, ANKRD37, ANKRD9, ANLN, ANP32B, ANXA2, AOX1, AP1S2, APEX1, APOBEC3A, APOC1, APOC2, APOD, APOE, APOL4, APP, AQP1, AREG, ARG1, ARHGAP11A, ARHGAP22, ARHGAP23, ARHGAP6, ARHGEF40, ARL2, ARL4C, ARL6IP1, ARL9, ARMH1, ARPP21, ART4, ARV1, ASF1B, ASGR1, ASIP, ASPM, ASS1, ATAD2, ATAD3A, ATAD5, ATF3, ATF5, ATF7IP2, ATIC, ATP1B2, ATP5F1A, ATP5F1B, ATP5IF1, ATP5MC1, ATP5MC3, ATP7B, ATP8B4, AURKA, AURKB, AVP, AXL, AZU1, B3GALNT1, BAALC, BACH2, BAHCC1, BANK1, BASP1, BATF3, BCAM, BCAT1, BCCIP, BCL11A, BCL2A1, BCL7A, BDNF, BEND6, BEX1, BEX3, BHLHE41, BID, BIRC3, BIRC5, BLK, BLNK, BLVRA, BLVRB, BMP6, BOLA3, BOP1, BPGM, BRCA1, BRCA2, BRIX1, BTBD3, BUB1, BUB1B, BZW2, C11orf96, C12orf75, C16orf95, C1QA, C1QB, C1QBP, C1QC, C1QTNF4, C1S, C1orf54, C21orf58, C2CD4B, C3AR1, C3orf80, C5AR1, C9orf40, CA1, CA2, CA3, CACNA2D3, CACYBP, CADM1, CADPS2, CALD1, CALHM6, CALN1, CALR, CAMK1, CAPG, CAPRIN2, CASP3, CASP5, CASP6, CAT, CAV1, CAVIN1, CAVIN2, CAVIN3, CBLL1, CBLN3, CBX5, CCDC110, CCDC14, CCDC144A, CCDC152, CCDC175, CCDC191, CCDC28B, CCDC34, CCDC42, CCDC50, CCDC80, CCL18, CCL2, CCL20, CCL3, CCL3L1, CCL4, CCL4L2, CCL5, CCL8, CCN2, CCN3, CCNA2, CCNB1, CCNB2, CCND1, CCND2, CCNE1, CCNE2, CCNF, CCPG1, CCR10, CCR7, CCT2, CCT3, CCT4, CCT5, CCT6A, CCT7, CCT8, CD14, CD160, CD163, CD1C, CD1E, CD22, CD24, CD247, CD27, CD300E, CD302, CD320, CD34, CD36, CD38, CD3D, CD3G, CD59, CD5L, CD68, CD69, CD7, CD72, CD74, CD79A, CD79B, CD82, CD83, CD8A, CD8B, CD9, CD93, CDA, CDC20, CDC25A, CDC42BPA, CDC45, CDC6, CDCA2, CDCA3, CDCA4, CDCA5, CDCA7, CDCA7L, CDCA8, CDH1, CDH2, CDK1, CDK2AP1, CDK4, CDK6, CDKN1A, CDKN1C, CDKN3, CDT1, CEBPA, CEBPB, CEBPD, CENPA, CENPE, CENPF, CENPH, CENPK, CENPM, CENPN, CENPS, CENPU, CENPV, CENPW, CENPX, CEP152, CEP55, CEP57L1, CES1, CFAP68, CFAP73, CFD, CFP, CH25H, CHAC1, CHAC2, CHAF1A, CHEK1, CHL1, CHPF, CHRDL1, CHRNA1, CIB2, CIBAR2, CIITA, CIP2A, CIT, CKAP2, CKAP2L, CKAP4, CKAP5, CKB, CKS1B, CKS2, CLC, CLCN4, CLDN10, CLDN3, CLDN5, CLEC10A, CLEC11A, CLEC12A, CLEC1B, CLEC4C, CLEC4E, CLEC4F, CLEC7A, CLEC9A, CLGN, CLIC3, CLNK, CLPTM1L, CLSPN, CLU, CMBL, CMC1, CMSS1, CMTM5, CNKSR3, CNRIP1, CNTNAP2, COBLL1, COCH, COL14A1, COL18A1, COL1A2, COL5A1, COL6A2, COL6A5, COL6A6, COMMD4, COPS3, COTL1, COX5A, COXFA4L3, CP, CPA3, CPNE5, CPOX, CPVL, CPXM1, CR1L, CRABP1, CREB3L2, CRELD2, CRHBP, CRIP1, CRYGD, CRYM, CSE1L, CSF1, CSF1R, CSF2RB, CSF3R, CST3, CST6, CST7, CSTA, CTHRC1, CTLA4, CTNNAL1, CTSE, CTSG, CTSH, CTSL, CTSS, CTSV, CTSW, CUX2, CX3CR1, CXADR, CXCL1, CXCL10, CXCL12, CXCL16, CXCL2, CXCL3, CXCL8, CXCL9, CYB5A, CYB5D2, CYBB, CYBRD1, CYC1, CYGB, CYP1B1, CYP46A1, CYP7B1, CYTL1, DAAM1, DAB2, DCLK1, DCTPP1, DCUN1D5, DDIT4, DDR2, DDX1, DDX39A, DEFB1, DENND10, DENND2C, DEPDC1, DEPDC1B, DEPP1, DEPTOR, DERL3, DES, DHFR, DHRS11, DHRS13, DHRS9, DIAPH3, DIPK1B, DKC1, DKK1, DLC1, DLGAP5, DLK1, DMTN, DMXL2, DNAJA4, DNAJB9, DNAJC1, DNAJC9, DNASE1L3, DNM3, DNMT1, DNPH1, DNTT, DPEP1, DPEP3, DPPA4, DRD4, DSCC1, DST, DTL, DTX1, DTYMK, DUSP2, DUSP26, DUSP4, DUSP5, DUSP6, DUT, DYNC2I2, DYRK3, E2F1, E2F2, E2F8, EAF2, EBF1, EBI3, EBNA1BP2, EBPL, ECH1, ECI2, ECT2, EDN1, EDNRB, EEF1B2, EEF1E1, EGFL7, EGLN3, EGR1, EGR2, EGR3, EIF1AY, EIF2B3, EIF3A, EIF4EBP1, EIF5A, EIF5B, ELANE, ELL2, ELOVL6, EMID1, EMP1, ENG, ENHO, ENOSF1, ENPP1, EPB41L3, EPB42, EPCAM, EPDR1, EPHB1, EPHB4, EPOR, EPSTI1, ERCC6L, EREG, ERG, ERH, ERLEC1, ERMAP, ESCO2, ESD, ESM1, EXO1, EXOSC5, EXOSC7, EXOSC8, EZH2, F13A1, FABP4, FABP5, FADS1, FADS2, FAH, FAM111B, FAM117A, FAM133A, FAM13A, FAM178B, FAM89A, FANCI, FARSA, FAT3, FAXDC2, FBL, FBLN1, FBN1, FBP1, FBXL22, FBXO5, FCER1A, FCER1G, FCER2, FCGR2A, FCGR2B, FCGR3A, FCGR3B, FCN1, FCRL1, FCRL2, FCRL5, FCRLA, FECH, FEN1, FGFBP2, FGL2, FH, FHDC1, FHL2, FIBCD1, FIGN, FKBP11, FKBP3, FKBP4, FLT3, FMO3, FN3K, FOXC1, FOXM1, FOXP3, FPR1, FPR3, FREM1, FRMD4A, FRZB, FSCN1, FST, FSTL1, FTH1, FUT7, FXN, FXYD2, G0S2, GAD1, GADD45GIP1, GAL, GALNT6, GAMT, GAPDH, GAPT, GAR1, GART, GAS2L1, GAS2L3, GAS6, GATA1, GATA2, GBGT1, GBP1, GCAT, GCLM, GCSAML, GCSH, GDF15, GFI1B, GFRA2, GFUS, GGCT, GGH, GGT5, GINS2, GJA4, GLCCI1, GLDC, GLRX, GLRX5, GMNN, GMPR, GMPS, GNAI1, GNG11, GNG7, GNL3, GNLY, GOT2, GP1BA, GP1BB, GP9, GPATCH4, GPBAR1, GPNMB, GPR15, GPR160, GPR183, GPSM2, GPT, GRN, GRTP1, GSN, GSTM3, GSTP1, GTF3C6, GTSE1, GTSF1, GUCY1A1, GUCY1B1, GYPA, GYPB, GYPC, GYPE, GZMA, GZMB, GZMH, GZMK, GZMM, H1-0, H1-1, H1-2, H1-3, H1-4, H1-5, H1-6, H2AC11, H2AC12, H2AC14, H2AC15, H2AC16, H2AC20, H2AC4, H2AC6, H2AC8, H2AX, H2AZ1, H2BC11, H2BC15, H2BC18, H2BC3, H2BC9, H3C10, H3C2, H3C3, H3C4, H3C7, H3C8, H4C3, HACD1, HACD3, HADH, HAMP, HAUS4, HAUS6, HBA1, HBA2, HBB, HBD, HBEGF, HBG1, HBG2, HBM, HBQ1, HBS1L, HBZ, HCK, HDAC2, HDAC7, HDC, HDGF, HEBP1, HELLS, HEMGN, HERC5, HERPUD1, HES1, HES4, HES5, HES6, HGF, HHIP, HJURP, HLA-DMA, HLA-DMB, HLA-DOB, HLA-DPA1, HLA-DPB1, HLA-DQA1, HLA-DQA2, HLA-DQB1, HLA-DRA, HLA-DRB1, HLA-DRB5, HLF, HLTF, HMBS, HMGA1, HMGA2, HMGB1, HMGB2, HMGB3, HMGN1, HMGN2, HMGN5, HMMR, HMOX1, HNRNPA1, HNRNPAB, HOMER3, HOOK1, HOPX, HOXA10, HOXA9, HP, HPDL, HPGD, HPGDS, HPRT1, HPS4, HRK, HSBP1L1, HSD3B7, HSP90AA1, HSP90AB1, HSP90B1, HSPA1A, HSPA1B, HSPA5, HSPA8, HSPB1, HSPD1, HSPE1, HSPH1, HTR1F, HTRA2, IARS1, ICA1, ICAM4, ID1, ID3, IDH2, IDO1, IER3, IFI27, IFI30, IFI44L, IFI6, IFIT1, IFIT1B, IFIT2, IFIT3, IFITM3, IFNG, IFRD2, IFTAP, IGF1, IGF2BP2, IGFBP2, IGFBP3, IGFBP5, IGFBP7, IGL, IGLL1, IGSF10, IGSF6, IKZF2, IL10, IL13RA1, IL18, IL1B, IL1R2, IL1RN, IL2, IL2RB, IL32, IL3RA, IL40, IL4I1, IL5RA, IL6, IL7R, ILF2, IMPDH2, INSIG1, IPO5, IRF4, IRF7, IRF8, IRX1, ISG15, ISG20, ISOC2, ISYNA1, ITGA1, ITGA2B, ITGA6, ITGA8, ITGAD, ITGAX, ITGB3, ITM2A, ITM2C, ITPKA, ITSN1, JAML, JCHAIN, JPT1, JSRP1, KANK2, KCNE5, KCNH2, KCNK1, KCNK17, KCNMA1, KCNN3, KCTD12, KDELR3, KDM5B, KEL, KIF11, KIF14, KIF15, KIF18A, KIF18B, KIF20A, KIF20B, KIF23, KIF2C, KIF4A, KIFC1, KIR2DL4, KIRREL3, KIT, KITLG, KLC3, KLF1, KLF4, KLHL14, KLHL23, KLRB1, KLRC1, KLRC2, KLRC3, KLRD1, KLRF1, KLRG1, KLRK1, KMT5A, KNL1, KNSTRN, KPNA2, KRABD1, KRT1, KRT13, KRT18, KRT5, L1TD1, LAGE3, LAIR2, LAMA4, LAMP5, LAPTM4B, LAT2, LCA5, LCN6, LCNL1, LDB1, LDHB, LDLRAD4, LEF1, LEPR, LGALS1, LGALS2, LGALS3, LGALSL, LGMN, LHFPL6, LIG1, LILRA1, LILRA4, LILRA5, LILRB1, LILRB2, LILRB3, LILRB4, LILRB5, LIMCH1, LKAAEAR1, LMAN1, LMF1, LMNA, LMNB1, LMO2, LMO4, LOC102723407, LOX, LPCAT3, LPL, LRP1, LRPPRC, LRR1, LRRC25, LRRC26, LRRC59, LRRCC1, LRRK2, LRTM3, LSAMP, LST1, LTB, LTBP1, LTC4S, LUM, LXN, LY96, LYAR, LYN, LYPD2, LYZ, MACROD1, MAD2L1, MAF, MAFB, MAL, MANF, MAP1A, MAP2K2, MAP7, MAPKAPK2, MARCKS, MARCKSL1, MARCO, MATK, MBOAT2, MCEMP1, MCM10, MCM2, MCM3, MCM4, MCM5, MCM6, MCM7, MCRIP2, MDK, MDN1, MED12L, MEGF9, MEI1, MEIS1, MELK, MEST, METAP2, METTL13, MEX3A, MFHAS1, MGAT4B, MGLL, MGST1, MGST2, MGST3, MIF, MIMS2, MINPP1, MIS18A, MKI67, MLC1, MLLT3, MME, MMP2, MMP9, MMRN1, MMS22L, MND1, MNDA, MNS1, MPC2, MPEG1, MPIG6B, MPO, MPST, MRC1, MRPL1, MRPL11, MRPL12, MRPL13, MRPL15, MRPL17, MRPL2, MRPL22, MRPL27, MRPL3, MRPL35, MRPL37, MRPL4, MRPL51, MRPS15, MRPS17, MRPS2, MRPS24, MRPS25, MRPS26, MRPS34, MRPS9, MRTO4, MS4A1, MS4A2, MS4A3, MS4A4A, MS4A6A, MS4A7, MSH2, MSH6, MSI2, MSLN, MSR1, MSRB3, MT1E, MT1G, MT2A, MTCH2, MTFP1, MTHFD1, MTSS1, MTURN, MUC1, MX1, MXD3, MXRA8, MYB, MYBL2, MYC, MYCN, MYCT1, MYDGF, MYH10, MYL2, MYL4, MYL6B, MYL9, MYLK, MYO1E, MYOF, MYOM2, MZB1, NAA38, NADK2, NAE1, NAMPT, NARF, NASP, NCAPD2, NCAPD3, NCAPG, NCAPH, NCEH1, NCF2, NCKAP5, NCOR2, NCR3, NCS1, NDC80, NDRG2, NDUFAB1, NDUFAF2, NDUFAF8, NDUFS5, NEB, NECAB1, NECTIN1, NEFH, NEFL, NEFM, NEGR1, NEIL1, NEK2, NET1, NEU1, NEXN, NFIA, NFIB, NFIX, NFKBIZ, NGFR, NHP2, NIBAN3, NID2, NKG7, NLGN4X, NLRP3, NME1, NME2, NME4, NMNAT3, NMU, NNMT, NOC3L, NOLC1, NOP10, NOP16, NOP56, NOP58, NPDC1, NPM1, NPM3, NPR3, NPW, NPY, NR4A1, NREP, NRG1, NRGN, NRIP1, NRP1, NSD2, NT5DC2, NT5M, NTM, NTNG1, NTRK2, NUCB2, NUCKS1, NUCLEOLIN, NUDC, NUDT1, NUF2, NUP37, NUSAP1, OAT, ODC1, OLFM1, OLFML3, ORC1, ORC6, OSBP2, OSM, OTUD1, P2RX5, P2RY13, P2RY14, PA2G4, PACSIN1, PADI4, PAFAH1B3, PAICS, PAK1IP1, PALM2AKAP2, PARM1, PARP1, PARPBP, PARVB, PAX5, PBK, PBX1, PCCB, PCDH17, PCDH9, PCLAF, PCLO, PCNA, PDE3A, PDGFA, PDHA1, PDIA4, PDIA6, PDK1, PDK4, PDLIM1, PDZD8, PDZK1IP1, PDZRN4, PEBP1, PECAM1, PF4, PF4V1, PHACTR1, PHB1, PHB2, PHEX, PHF6, PHGDH, PHLDA1, PHLDA2, PHLDB2, PID1, PIEZO2, PIF1, PIGQ, PILRA, PIM2, PIMREG, PIR, PKIB, PKIG, PKLR, PKMYT1, PLA2G12A, PLAAT3, PLAC8, PLAUR, PLBD1, PLD4, PLEK, PLEKHH3, PLIN2, PLK1, PLPP5, PLPPR3, PLTP, PLXDC2, PLXNA4, PMEPA1, PMP22, PNMT, PNOC, POLD2, POLE2, POLE3, POLQ, POLR1G, POLR2H, POU2AF1, POU2F2, PPA1, PPA2, PPBP, PPIA, PPIB, PPIF, PPIH, PPIL1, PPM1J, PPM1N, PPP1R14A, PPP1R14B, PPP1R17, PPP1R2C, PPP1R9A, PPT2, PRC1, PRDM1, PRDM16, PRDX2, PRDX3, PRDX4, PREX2, PRF1, PRG2, PRIM1, PRKAR1B, PRKAR2B, PRKDC, PRKG1, PRKG2, PRMT1, PROC, PROM1, PRR11, PRSS2, PRSS21, PRSS23, PRSS57, PRTFDC1, PRTN3, PRXL2A, PSAP, PSAT1, PSMB5, PSMC3, PSMD1, PSMD12, PSMG1, PTCRA, PTGDS, PTGER3, PTGS2, PTMA, PTMS, PTPRD, PTPRS, PTTG1, PTX3, PUS7, PXMP2, PYCR1, QPCT, QTRT1, RAB13, RAB27B, RAB30, RAB31, RAB32, RAB3IL1, RAB6B, RAB7B, RABAC1, RACGAP1, RAD51, RAD51AP1, RAG1, RAG2, RAI14, RALGPS2, RAMP1, RAN, RANBP1, RARRES1, RARRES2, RASD1, RASGRP3, RASSF6, RBBP8, RBFA, RBMS3, RBP1, RBP7, RBPMS2, RCL1, REC8, RECK, RETN, REXO2, RFC2, RFC3, RFC4, RFC5, RFESD, RFK, RGS1, RGS13, RGS16, RGS18, RGS2, RHAG, RHCE, RHD, RHEX, RHOB, RHOBTB3, RHOC, RIF1, RIPOR3, RNASE1, RNASE2, RNASE3, RNASE6, RND3, RNF130, RNF144B, RPA3, RPF2, RPL22L1, RPL4, RPLP0, RPS17, RPS5, RRAD, RRAS, RRBP1, RRM1, RRM2, RRP7A, RRP9, RSAD2, RTKN2, RUNX2, RUVBL1, RUVBL2, RYR3, S100A10, S100A11, S100A12, S100A6, S100A8, S100A9, S100B, S100P, S1PR3, SACK1D, SAMHD1, SAMM50, SAPCD2, SASH1, SAT1, SCAMP5, SCARA5, SCCPDH, SCGB3A1, SCIMP, SCN3A, SCN9A, SCNN1B, SCT, SDC1, SDC2, SDC3, SDF2L1, SEC11C, SEC61B, SECTM1, SEL1L, SEL1L3, SELENBP1, SELENOM, SELENOP, SELENOS, SELP, SEPTIN11, SERBP1, SERPINA1, SERPINB1, SERPINB10, SERPINB2, SERPINB8, SERPINE2, SERPINF1, SERPING1, SFXN4, SGK1, SGO1, SGO2, SH2D1B, SHCBP1, SHD, SHMT1, SHTN1, SIGLEC1, SIGLEC10, SIGLEC6, SIGMAR1, SIVA1, SKA3, SLAMF1, SLAMF7, SLAMF8, SLBP, SLC10A4, SLC11A1, SLC12A6, SLC14A1, SLC16A9, SLC18A2, SLC22A16, SLC25A15, SLC25A21, SLC25A37, SLC25A39, SLC25A5, SLC27A2, SLC29A1, SLC2A1, SLC2A3, SLC2A5, SLC31A2, SLC35F3, SLC38A5, SLC39A3, SLC39A4, SLC39A8, SLC40A1, SLC43A1, SLC43A3, SLC44A1, SLC45A3, SLC48A1, SLC4A1, SLC4A10, SLC66A2, SLC6A8, SLC7A7, SLCO2B1, SLCO5A1, SLIRP, SMC2, SMC4, SMIM1, SMIM10, SMIM24, SMIM5, SMOC1, SMPD3, SMS, SNCA, SNRNP25, SNRNP40, SNRPB, SNRPC, SNRPD1, SNRPE, SNRPF, SNRPG, SNX22, SOCS2, SOCS3, SORD, SOX4, SOX6, SPAG4, SPAG5, SPARC, SPATS2, SPATS2L, SPC24, SPC25, SPCS2, SPDL1, SPI1, SPIB, SPIC, SPINK2, SPNS3, SPON2, SPRY1, SPRY2, SPTA1, SPTB, SPTSSB, SPX, SRGN, SRI, SRM, SSB, SSPN, SSR3, SSR4, SSRP1, ST6GAL2, ST6GALNAC1, ST6GALNAC4, ST8SIA6, STAB1, STEAP3, STEAP4, STIL, STK25, STMN1, STOML2, STON2, STRADB, STXBP6, SUCNR1, SUPT16H, SYNGR1, SYNPO2, SYT1, TAC3, TACC3, TAF9, TAL1, TASL, TBC1D9, TCEAL9, TCF4, TCF7L2, TCHH, TCL1A, TCL1B, TCP1, TDRD1, TENT5C, TESC, TEX30, TF, TFDP1, TFPI, TFR2, TFRC, TGFBI, TGM2, THBD, THBS1, THEM5, THOC3, THY1, TIFAB, TIGIT, TIMCC, TIMM10, TIMM13, TIMM8B, TIMP1, TIMP3, TJP1, TK1, TLCD4, TLE1, TLR9, TMCC2, TMEM106C, TMEM107, TMEM141, TMEM14A, TMEM14B, TMEM14C, TMEM158, TMEM176A, TMEM176B, TMEM40, TMEM97, TMSB15A, TNF, TNFAIP2, TNFAIP3, TNFAIP6, TNFRSF13B, TNFRSF13C, TNFRSF17, TNFRSF18, TNFRSF1B, TNFRSF21, TNFRSF4, TNFSF10, TNFSF13B, TNNI2, TNNT1, TNS1, TNXB, TOMM40, TOMM5, TOP2A, TOX2, TP53INP1, TP53RK, TPD52, TPGS2, TPM1, TPM2, TPPP3, TPSAB1, TPSB2, TPX2, TRAF4, TRAK2, TRAP1, TREML1, TRH, TRIB1, TRIM10, TRIM58, TRIM59, TROAP, TRPM4, TRUB2, TSC22D1, TSFM, TSHZ2, TSPAN13, TSPAN17, TSPO2, TST, TTK, TTLL12, TTLL7, TTN, TUBA1B, TUBA1C, TUBB, TUBB1, TUBB2A, TUBB3, TUBB4B, TUBB6, TUBG1, TUFM, TXN, TXN2, TXNDC11, TXNDC15, TXNDC5, TYMP, TYMS, TYROBP, UBAC1, UBE2C, UBE2J1, UBE2S, UBE2T, UBXN10, UCHL1, UGCG, UGT3A2, UHRF1, UNG, UQCC2, UROD, UROS, VARS1, VAT1L, VCAM1, VCAN, VDAC3, VIM, VMO1, VPREB1, VPREB3, VRK1, VSIG4, VWF, WARS1, WDFY4, WDHD1, WDR12, WDR43, WDR76, WEE1, WFDC1, WIPF3, WNT4, XBP1, XCL1, XCL2, XCR1, XK, XPO7, XRCC2, YBX1, YBX3, YEATS4, YPEL4, ZBP1, ZBTB16, ZBTB38, ZDHHC1, ZDHHC14, ZFAT, ZFP36L1, ZGRF1, ZNF385D, ZNF503, ZNF620, ZNF683, ZNF703, ZNF711, ZNRD2, ZNRF1, ZWINT
